Paper: PMC4731485
Gene lists read by software from the paper's tables and supplementary files (Rummagene). Names were converted to human gene symbols, whatever the organism studied; row order is not kept.

Column: fonc-06-00016.nxml--Gene_symbol
Caption: and PTEN, are very frequent in glioblastomas, but are not of prognostic importance (Table **1**)  Genes commonly mutated in glioblastomaEGFRERBB2IDH1NF1PIK3CAPIK3R1PTENPTPRDRB1TP53
Genes (10): RB1 NF1 ERBB2 PIK3R1 PTEN TP53 PIK3CA IDH1 EGFR PTPRD
